Gene lists read by software from the paper's tables and supplementary files (Rummagene). Names were converted to human gene symbols, whatever the organism studied; row order is not kept.

Genes (30): ATM, ATR, ATRX, AURKA, AURKB, AXIN1, AXIN2, AXL, B2M, BAP1, BARD1, BAX, BCL10, BCL11A, BCL11B, BCL2, BCL2L11, BCL3, BCL6, BCL9, BCOR, BCORL1, BCR, BIRC3, BIRC5, BLM, BMPR1A, BRAF, BRCA1, BRCA2
Column: DataSheet1.xlsx-Table_S1-Unnamed_1
Caption: Click here for additional data file

Genes (29): BRD3, BRD4, BRIP1, BTG1, BTK, BUB1B, CALR, CARD11, CASP8, CBFB, CBL, CBLB, CCND1, CCND2, CCND3, CCNE1, CD44, CD74, CD79A, CD79B, CDC73, CDH1, CDH11, CDK12, CDK4, CDK6, CDK8, CDKN1A, CDKN1B
Column: DataSheet1.xlsx-Table_S1-Unnamed_2
Caption: Click here for additional data file

Genes (30): CDKN2A, CDKN2B, CDKN2C, CDX2, CEBPA, CHD4, CHEK1, CHEK2, CIC, CIP2A, CNBP, COL1A1, CRBN, CREB1, CREBBP, CRKL, CRLF2, CRTC1, CSF1R, CSF3R, CSMD3, CTCF, CTLA4, CTNNA1, CTNNB1, CUX1, CXCR4, CYLD, CYP2D6, DAXX
Column: DataSheet1.xlsx-Table_S1-Unnamed_3
Caption: Click here for additional data file

Genes (30): DCC, DDB2, DDIT3, DDR1, DDR2, DDX11, DDX3X, DDX5, DEK, DICER1, DIS3L2, DLC1, DNAJB1, DNMT1, DNMT3A, DNMT3B, DPYD, DROSHA, DYRK1B, EGF, EGFR, EIF1AX, EIF4A2, EML4, EP300, EPAS1, EPCAM, EPHA2, EPHA3, EPHB4
Column: DataSheet1.xlsx-Table_S1-Unnamed_4
Caption: Click here for additional data file

Genes (29): ERBB3, ERBB4, ERCC1, ERCC2, ERCC3, ERCC4, ERCC5, ERG, ERRFI1, ESR1, ETV1, ETV4, ETV5, ETV6, EWSR1, EXT1, EXT2, EZH1, EZH2, EZR, FANCA, FANCC, FANCD2, FANCE, FANCF, FANCG, FANCL, FANCM, FAS
Column: DataSheet1.xlsx-Table_S1-Unnamed_5
Caption: Click here for additional data file

Genes (30): FAT1, FAT4, FBXO11, FBXW7, FCGR2A, FCGR3A, FES, FGF19, FGF2, FGF3, FGF4, FGFR1, FGFR2, FGFR3, FGFR4, FH, FLCN, FLI1, FLNA, FLT1, FLT3, FLT4, FOXA1, FOXL2, FOXO1, FOXO3, FOXO4, FOXP1, FRK, FRS2
Column: DataSheet1.xlsx-Table_S1-Unnamed_6
Caption: Click here for additional data file

Genes (30): FUBP1, G6PD, GATA1, GATA2, GATA3, GLI1, GLI2, GNA11, GNAQ, GNAS, GOPC, GPC3, GREM1, GRIN2A, GRM3, GSTP1, H3-3A, H3-3B, H3C2, HDAC1, HDAC2, HEY1, HGF, HIF1A, HLA-A, HLA-C, HLF, HNF1A, HOOK3, HOXB13
Column: DataSheet1.xlsx-Table_S1-Unnamed_7
Caption: Click here for additional data file

Genes (30): HRAS, HSP90AA1, HSP90AB1, HSPH1, ID1, ID2, ID3, IDH1, IDH2, IGF1R, IGF2, IKBKB, IKBKE, IKZF1, IL2, IL21R, IL6ST, IL7R, INPP4B, IRF4, IRS2, ITK, JAK1, JAK2, JAK3, JUN, KAT6A, KAT6B, KDM4C, KDM5A
Column: DataSheet1.xlsx-Table_S1-Unnamed_8
Caption: Click here for additional data file

Genes (28): KDM5C, KDM6A, KDR, KEAP1, KIF5B, KIT, KLF4, KLF6, KMT2A, KMT2C, KMT2D, KNL1, KRAS, LATS1, LATS2, LCK, LEPR, LIFR, LMO1, LPP, LRP1B, LTK, LZTR1, MAF, MAFB, MALT1, MAML2, MAP2K4
Column: DataSheet1.xlsx-Table_S1-Unnamed_9
Caption: Click here for additional data file

Genes (29): MAP3K1, MAP3K13, MAP3K9, MAPK1, MAX, MCL1, MDM2, MDM4, MEN1, MERTK, MET, MITF, MKI67, MLH1, MLLT10, MLLT3, MMP2, MMP9, MN1, MPL, MRE11, MSH2, MSH3, MSH6, MSI2, MST1R, MTAP, MTHFR, MTOR
Column: DataSheet1.xlsx-Table_S1-Unnamed_10
Caption: Click here for additional data file

Genes (30): MUC1, MUC16, MUTYH, MYB, MYC, MYCL, MYCN, MYD88, MYH11, MYH9, MYOD1, NBN, NCOA1, NCOA2, NCOA3, NCOA4, NCOR1, NCOR2, NF1, NF2, NFE2L2, NFKB2, NIN, NISCH, NKX2-1, NOTCH1, NOTCH2, NOTCH3, NOTCH4, NPM1
Column: DataSheet1.xlsx-Table_S1-Unnamed_11
Caption: Click here for additional data file

Genes (30): NRAS, NRG1, NSD1, NSD2, NSD3, NT5C2, NTHL1, NTRK1, NTRK2, NTRK3, NUAK2, NUMA1, NUP214, NUP98, NUTM1, P2RY8, PAK1, PALB2, PARP1, PAX3, PAX5, PAX7, PAX8, PBRM1, PBX1, PDCD1LG2, PDE4DIP, PDGFB, PDGFRA, PDGFRB
Column: DataSheet1.xlsx-Table_S1-Unnamed_12
Caption: Click here for additional data file

Genes (30): PDPK1, PER1, PGR, PHF6, PHOX2B, PICALM, PIK3CA, PIK3CB, PIK3CD, PIK3CG, PIK3R1, PIK3R2, PIM1, PLAG1, PLCG1, PLCG2, PLK1, PML, PMS2, POLB, POLD1, POLE, POLQ, POLR2A, POT1, POU5F1, PPARG, PPM1D, PPP2R1A, PPP2R1B
Column: DataSheet1.xlsx-Table_S1-Unnamed_13
Caption: Click here for additional data file

Genes (30): PPP6C, PRDM1, PREX2, PRF1, PRKAA1, PRKAA2, PRKAR1A, PRKCB, PRRX1, PSIP1, PTCH1, PTEN, PTGS2, PTK2, PTPN11, PTPRB, PTPRC, PTPRD, PTPRK, PTPRT, QKI, RAC1, RAD21, RAD50, RAD51, RAD51B, RAD51C, RAD51D, RAD54L, RAF1
Column: DataSheet1.xlsx-Table_S1-Unnamed_14
Caption: Click here for additional data file

Genes (30): RANBP2, RARA, RASA1, RB1, RBM10, RECQL4, REL, RET, RHEB, RHOA, RHOH, RICTOR, RIT1, RNF213, RNF43, ROS1, RPS6, RRM1, RSPO2, RSPO3, RUNX1, RUNX1T1, SBDS, SDC4, SDHA, SDHAF2, SDHB, SDHC, SDHD, SEM1
Column: DataSheet1.xlsx-Table_S1-Unnamed_15
Caption: Click here for additional data file

Genes (30): SETBP1, SETD2, SF3B1, SGK1, SH2B3, SLC34A2, SLC45A3, SLCO1B1, SMAD2, SMAD3, SMAD4, SMARCA1, SMARCA4, SMARCB1, SMARCD1, SMARCE1, SMO, SOCS1, SOX10, SOX2, SOX9, SPEN, SPOP, SRC, SRSF2, SSX1, STAG2, STAG3, STAT3, STAT5A
Column: DataSheet1.xlsx-Table_S1-Unnamed_16
Caption: Click here for additional data file

Genes (30): STAT5B, STK11, SUFU, SUZ12, SYK, TAL1, TBL1XR1, TBX3, TCF12, TCF3, TCF7L2, TCL1A, TENT5C, TERT, TET1, TET2, TFE3, TFEB, TGFBR2, TLX1, TMEM127, TMPRSS2, TNFAIP3, TNFRSF14, TNK2, TOP1, TOP2A, TP53, TP63, TPMT
Column: DataSheet1.xlsx-Table_S1-Unnamed_17
Caption: Click here for additional data file

Genes (29): TPR, TRAF7, TRIM24, TRIM33, TRIP11, TRRAP, TSC1, TSC2, TSHR, TTK, TYMS, U2AF1, UBR5, UGT1A1, VEGFA, VHL, WAS, WEE1, WRN, WT1, WWTR1, XPA, XPC, XPO1, XRCC1, XRCC2, ZEB1, ZFHX3, ZFP36L2
Column: DataSheet1.xlsx-Table_S1-Unnamed_18
Caption: Click here for additional data file

Genes (9): AFF1, AKT3, ALK, ASPSCR1, BRAF, CBFA2T3, CCDC6, CRLF2, CRTC1
Column: DataSheet1.xlsx-Table_S2-ABL1
Caption: Click here for additional data file

Genes (10): EGFR, EML4, ERBB4, ERG, ESR1, ETV1, ETV6, EWSR1, FGFR1, FGFR2
Column: DataSheet1.xlsx-Table_S2-DNAJB1
Caption: Click here for additional data file

Genes (10): FIP1L1, FLI1, FOXO1, FUS, GLIS2, JAK2, JAZF1, KIF5B, KMT2A, LPP
Column: DataSheet1.xlsx-Table_S2-FGFR3
Caption: Click here for additional data file

Genes (10): NAB2, NOTCH1, NOTCH2, NPM1, NRG1, NTRK1, NTRK2, NTRK3, NUP214, NUTM1
Column: DataSheet1.xlsx-Table_S2-MET
Caption: Click here for additional data file

Genes (10): PAX7, PAX8, PBX1, PDGFB, PDGFRA, PDGFRB, PML, PPARG, PRKACA, PRKAR1A
Column: DataSheet1.xlsx-Table_S2-PAX3
Caption: Click here for additional data file

Genes (10): RARA, RET, ROS1, RUNX1, SET, SSX1, SSX2, STAT6, STIL, SUZ12
Column: DataSheet1.xlsx-Table_S2-RAF1
Caption: Click here for additional data file

Genes (29): APC, ARID1B, ATR, AXIN2, B2M, BRCA1, EP300, ETV1, FAS, FBXW7, FGFR3, FLCN, GATA3, KRAS, MRE11, MSH2, MUTYH, NF1, NOTCH1, PARP1, PPP2R1A, PPP6C, RAD51C, RANBP2, RBM10, TBX3, TGFBR2, TP53, ZFHX3
Column: DataSheet1.xlsx-Table_S3-Unnamed_2
Caption: Click here for additional data file

Genes (116): ABL1, AKT1, AKT2, ALK, APC, AR, ARID1A, ATR, ATRX, AXL, BCL6, BLM, BMPR1A, BRAF, BRCA1, BRCA2, BTK, BUB1B, CARD11, CCND1, CCND3, CCNE1, CD79B, CDH1, CDK12, CSF1R, CTNNB1, DDR2, DIS3L2, DNMT3A, EGFR, EP300, EPCAM, ERBB2, ERBB3, ERCC1, ERCC2, ERCC4, ERCC5, ERG, ETV4, EWSR1, EXT1, FANCA, FANCD2, FANCE, FANCG, FANCM, FBXW7, FGF3, FGFR1, FGFR3, FLCN, FLI1, FLT1, FLT3, GATA2, GATA3, GNA11, GNAS, HNF1A, HRAS, IDH2, JAK1, JAK2, JAK3, KDR, KIT, KRAS, MAP2K1, MAP2K2, MDM4, MED12, MET, MLH1, MRE11, MSH2, MSH3, MSH6, MTOR, NBN, NF1, NFE2L2, NOTCH1, NOTCH2, NOTCH3, NRAS, NRG1, NTRK1, NTRK3, PDGFRA, PDGFRB, PIK3CA, PIK3CG, PMS2, PPARG, PTCH1, PTPN11, RAD51B, RAD54L, RAF1, RB1, RECQL4, RET, ROS1, SDHB, SF3B1, SMO, STK11, TET2, TP53, TSC1, TSC2, WRN, XPA, XPC
Column: DataSheet1.xlsx-Table_S9-Gene_Symbol_Hugo_and_variations_HGVS
Caption: Click here for additional data file

Genes (18): ABL1, ALK, BRAF, EGFR, FGFR2, FLT3, GNA11, GNAQ, IDH1, IDH2, JAK2, KIT, KRAS, MAP2K1, MET, NRAS, PDGFRA, PIK3CA
Column: DataSheet1.xlsx-Table_S10-Unnamed_1
Caption: Click here for additional data file

Paper: PMC9532579
